Paper: PMC3617342
Source: Rummagene, which extracts columns of genes from supplementary tables. Genes are given as human symbols even where the study used another organism, and not in the table's order.

Column: zjw956.nxml--Gene_name
Caption: ECs was particularly rich in surface antigens and receptors, including many established endothelial markers (**Table I**)  Extracellular and plasma membrane proteins identified in the HUVEC-conditioned media after PMA stimulationANXA1ANXA2ANXA3CALRCALUCAPN1CAPN2CAPNS1CLSTN1CLSTN3DSG1NUCB2AMY1CEXTL2GALNT1SIAEUAP1APLP2MMRN1SERPINE1SERPINB2TFPITFPI2PLATVWFAGRNCOL4A2COL6A1COL12A1COL18A1EFEMP1FBN1FBN2FN1HAPLN3LAMA4LAMB1LAMC1LOXL2MMRN2NID1NID2LEPRE1HSPG2BGNPXDNSPARCABI3BPSPOCK1THBS1CLEC11ACRIM1CTGFCYR61DKK3FSTL1HDGFIGFBP2IGFBP7LTBP1LTBP2NEGR1APPB2MC1QTNF5CFHC19orf10GRNIFITM1LGALS1LGALS3MIFULBP2PTX3S100A7S100A8TINAGL1YBX1AZGP1HLA-AHLA-CLRPAP1BCAMCD93CDH13CDH2CDH5CD109ALCAMCD44CD59CD9CLEC14ADAG1ENGPROCREPHB4ESAMFLRT2GNB2L1HLA-EICAM1ICAM2ITGA2ITGA5ITGA6ITGB1JAG1JAG2F11RKCTD12KTN1LAMP1LDLRLRP5LYVE1METIGF2RMRC2MCAMNLGN1NRCAMNRP1NRP2NTMPCDH10PCDH12PCDHGA11PCDHGA12PCDHGB7PCDH1PCDH9PDCD1LG2PECAM1PLXND1PTK7PTPRDPTPRFPTPRKPVRPVRL2ROBO1ROBO4SDC4SEMA4DSEMA6BSIRPASTAB1TFRCTIE1AXLKDRFLT4VLDLRBASP1DNAJB4EWSR1NCKAP1SLC9A3R2PTRFSDPRSRPX2STOMPAMANGPT2EDN1ESM1WNT16NPC2PDCD10PIPQSOX1SCGB1D2TXNTMSB4XCST3SERPINB1ITIH2SERPINB9TIMP1TIMP2ACEADAM10RNPEPANPEPBMP1CTSBCTSDCTSZCPQDPP7DPP3ERAP1FURINGGHHTRA1IDEMMP1MMP10MMP14MMP2PRCPPRSS23USP14CAP1CDC42CNTNAP3CRKG3BP1GAS6GBP1GNAI2GPC1HHIPHINT1ILKIQGAP1PRKAR2ARAB18RAB5CRAC1RALARAP1BNRASRAB11ARHOCROCK2RRAS2S100A6S100A10SWAP70NAE1AP2A1AP2A2ARF1ARF6ARL3ARRB1CLIC1CLIC4CLUCOPB1EHD1EHD2PPT1S100A13SLC12A2PSAPSTXBP1STXBP3TMED10VAPA
Genes (252): TINAGL1 NTM CALU PXDN CLEC14A PTK7 PECAM1 GGH FLT4 ITGB1 SEMA4D F11R ILK HLA-C RAB18 NPC2 HINT1 CAP1 MMRN2 COPB1 BGN ROBO1 VAPA PIP KDR THBS1 DNAJB4 APP ARL3 ARRB1 HTRA1 CLSTN3 TIMP1 SERPINB2 COL18A1 RNPEP G3BP1 GNAI2 ALCAM CLIC1 BASP1 STAB1 TFPI ROBO4 SLC12A2 P3H1 DSG1 PDCD10 ANPEP PRKAR2A PTPRK CNTNAP3 ANXA3 PCDH1 GPC1 PLXND1 LOXL2 PTX3 MIF LYVE1 UAP1 TXN B2M RALA TMSB4X HAPLN3 NID1 LAMC1 EFEMP1 ANXA2 LDLR SERPINE1 VLDLR ULBP2 PCDHGA12 S100A13 ARF6 NRP2 VWF SPOCK1 EXTL2 MET NHERF2 HLA-E GBP1 NRAS LRP5 LAMB1 SERPINB9 S100A8 CLEC11A YBX1 MRC2 DKK3 MMP10 JAG1 CAPN1 FBN2 ICAM1 CDC42 AGRN CCN2 RAB11A ITGA5 CDH5 CRIM1 CLSTN1 SEMA6B SIAE FN1 ESM1 HDGF MMRN1 CD44 PDCD1LG2 NECTIN2 AMY1C CTSB LAMP1 PRSS23 TIE1 ITGA2 ERAP1 EHD2 PCDHGB7 RAC1 NUCB2 SDC4 WNT16 TMED10 NLGN1 QSOX1 NRP1 PRCP ITIH2 CST3 TFPI2 ANGPT2 EWSR1 ESAM CTSZ FSTL1 ENG PLAT AP2A1 ABI3BP NCKAP1 APLP2 NRCAM MMP14 BMP1 DPP7 STOM PSAP NEGR1 CAVIN1 ACE S100A7 ARF1 LRPAP1 IGFBP7 GALNT1 SERPINB1 HHIP AP2A2 CAVIN2 ADAM10 ITGA6 S100A6 LAMA4 HSPG2 PTPRF GRN AXL COL12A1 KCTD12 ICAM2 RRAS2 PAM HLA-A RHOC NAE1 STXBP3 BCAM FBN1 PCDH9 SPARC IFITM1 DPP3 IGF2R MMP2 CD9 CD59 CTSD IGFBP2 ROCK2 CLIC4 FLRT2 CD93 JAG2 SCGB1D2 RAP1B CD109 USP14 CRK PCDH12 LTBP1 PROCR RAB5C CCN1 C1QTNF5 COL6A1 PCDHGA11 FURIN COL4A2 NID2 SWAP70 PPT1 AZGP1 MMP1 EHD1 EPHB4 SRPX2 STXBP1 RACK1 CLU TFRC IQGAP1 GAS6 LTBP2 CAPN2 MCAM PTPRD MYDGF IDE LGALS1 KTN1 S100A10 CDH13 ANXA1 CAPNS1 EDN1 TIMP2 LGALS3 CFH CDH2 DAG1 SIRPA PVR CPQ PCDH10 CALR

Column: zjw956.pdf-1-ANXA3
Genes (37): SERPINB2 TFPI2 FBN2 SIAE NUCB2 MMRN1 COL4A2 PLAT GALNT1 EXTL2 COL18A1 COL12A1 CAPN1 CAPNS1 CALR COL6A1 FN1 DSG1 CALU LAMB1 HAPLN3 LAMA4 TFPI CAPN2 CLSTN3 CLSTN1 LAMC1 LOXL2 EFEMP1 SERPINE1 VWF MMRN2 UAP1 APLP2 AMY1C AGRN FBN1

Column: zjw956.pdf-2-NID1
Genes (38): LTBP1 CCN2 AZGP1 ULBP2 HSPG2 APP ABI3BP B2M TINAGL1 NEGR1 LTBP2 CCN1 CLEC11A IGFBP7 SPARC NID2 PXDN HDGF PTX3 C1QTNF5 IFITM1 P3H1 LGALS3 SPOCK1 LGALS1 MYDGF THBS1 MIF YBX1 CFH IGFBP2 CRIM1 BGN GRN FSTL1 S100A8 DKK3 S100A7

Column: zjw956.pdf-3-HLA-A
Genes (40): LRPAP1 KTN1 CDH13 LYVE1 HLA-A KCTD12 ICAM2 HLA-C ESAM ICAM1 PROCR EPHB4 CD93 ITGA5 CD9 FLRT2 BCAM ENG CD109 ITGA6 MRC2 JAG1 DAG1 CDH2 IGF2R CDH5 LDLR JAG2 CLEC14A ITGB1 MET CD44 ITGA2 HLA-E CD59 LAMP1 LRP5 F11R RACK1 ALCAM

Column: zjw956.pdf-4-MCAM
Genes (43): STOM TFRC BASP1 PDCD1LG2 PCDH12 KDR PTPRF EWSR1 NTM VLDLR NCKAP1 SIRPA SEMA4D PCDH1 SEMA6B CAVIN1 CAVIN2 NRP1 PTPRK NRCAM PVR SDC4 NLGN1 PCDHGA12 PCDHGB7 PTPRD STAB1 NHERF2 SRPX2 TIE1 ROBO4 DNAJB4 PECAM1 PLXND1 NECTIN2 PTK7 ROBO1 PCDHGA11 NRP2 FLT4 AXL PCDH9 PCDH10

Column: zjw956.pdf-5-PAM
Genes (40): ERAP1 EDN1 FURIN ANGPT2 NPC2 PRSS23 CTSZ CPQ ADAM10 ESM1 HTRA1 SERPINB1 DPP7 PDCD10 MMP10 CTSB WNT16 TIMP2 CST3 PIP TXN CTSD RNPEP SCGB1D2 BMP1 QSOX1 SERPINB9 MMP14 GGH TMSB4X ACE TIMP1 USP14 PRCP MMP1 ANPEP DPP3 IDE MMP2 ITIH2

Column: zjw956.pdf-6-CAP1
Genes (41): CLIC4 NRAS CNTNAP3 GAS6 RHOC S100A6 HHIP RAP1B CDC42 EHD2 AP2A2 HINT1 RRAS2 ILK RAC1 ARL3 CLU RAB11A GPC1 G3BP1 GNAI2 S100A10 AP2A1 CLIC1 RAB5C ARRB1 COPB1 ROCK2 PPT1 ARF1 ARF6 IQGAP1 PRKAR2A S100A13 NAE1 SWAP70 RALA GBP1 EHD1 CRK RAB18
